Paper: PMC12017221 (part 1 of 4)
Gene lists read by software from the paper's tables and supplementary files (Rummagene). Names were converted to human gene symbols, whatever the organism studied; row order is not kept.

Column: TBED2024-5566180.nxml-Table_3-Protein
Genes (5): IRAG1, KLC1, NSF, PCNP, STAT3

Column: 5566180.f1.pdf-0-Unnamed_2
Genes (76): A4GALT, ABO, ADH1B, ADM2, AGER, AKR1A1, AKR7A2, ALDH2, APOC3, APOH, B4GALT1, BCL10, C1QL1, C8G, CALCOCO2, CCDC126, CDHR5, CDON, CFI, CFL2, CINP, CLMP, COL10A1, DARS2, DLK2, DNAJB1, DPY30, ENPP2, FAM171B, FCRLB, GABARAPL2, GALNT16, GMPR2, H6PD, HINT1, ICAM1, IRAG1, KLC1, KLK10, KLK7, LYPLAL1, MAP2K1, MPO, MRC1, NAXE, NDST1, NME2, NTRK3, OXT, PARVA, PCNP, PDLIM4, PKLR, PLA2G12B, POR, PRCP, PTGR1, RBP1, REN, RIDA, RSPO3, RSPO4, SBDS, SEMA4C, SIGLEC5, SLAMF6, SNX1, ST8SIA6, STAT3, SYK, TGFBR3, THYN1, TLR3, TNFSF13B, TNFSF8, UBXN2B

Column: 5566180.f1.pdf-1-GLRX3_1
Genes (77): ARSK, ATF6B, ATOX1, B4GALT7, BMP7, C1QTNF9, C1orf56, CA10, CA12, CACYBP, CD248, CD36, CFH, CHRD, CLEC11A, COL6A1, CPZ, DNAJB14, DNAJB4, DNAJC10, DSG2, EPHA1, EPHB1, FABP2, FAM3D, FCN1, FKBP1B, FTCD, GLB1, HADH, HEXIM1, IDI2, IFI16, IL10RB, IL33R, ITGA2, ITPA, LAG3, LYVE1, MAPK13, MAPRE1, MATN2, MMP1, MMP16, MUC16, MUSK, MYOC, NIT2, NME4, NQO2, NTN4, OLR1, PILRA, PIP4K2A, PLG, PPA2, PSAP, PTPRU, REG4, REXO2, S100A16, SCUBE1, SERPIND1, SIAE, SIGLEC12, SIGLEC6, SNX8, TCN2, TG, TGM4, TIE1, TMEFF1, TTL, UBASH3B, UCMA, UGT1A6, VSIR

Column: 5566180.f1.pdf-2-CCL18
Genes (77): ACBD7, AGRP, AIF1L, ALDH3B1, APOE, ASPH, ATRN, BCAN, BCAT2, BPIFA2, C1orf198, CA11, CA6, CBL, CCDC50, CD46, CDH17, COL28A1, COL2A1, CRIPTO, CSF1R, CSGALNACT2, CYB5D2, CYTL1, DEFB1, ENO2, EPHB6, FAM234B, FLT1, GFER, GLCE, GNPNAT1, GP5, GSTM3, GSTM4, GSTP1, IFNGR1, IGFALS, IGSF3, IL17RA, IL17RD, ISLR2, LAMC2, LANCL1, LAYN, LYZ, NCR3, NDE1, NMB, NMT2, NUDCD3, PELO, PGM1, PLA2R1, PLXNA1, PPIH, RNPEP, RRM2B, SAA2, SCGN, SELE, SERPING1, SFRP4, SYK, TF, TFF1, TFRC, TIMP3, TNC, TPP1, TREM1, TRIL, TRIO, UBE2N, VNN2, VSIR, ZFAND1

Column: 5566180.f1.pdf-3-HDGFL3
Genes (77): ANXA2, APOF, ARRB1, AZGP1, BMP1, C2, C6, CA1, CCM2, CD86, CHST9, CNN1, COLEC11, COMT, DNAJA4, DPEP1, DUSP28, ESM1, F11, F2, FAM171A1, FASN, FBP1, FGFR3, FGG, GCKR, GMDS, GPNMB, GRAP2, IDUA, IGSF8, IL6ST, ITLN1, LBP, LEFTY2, LILRB2, MAPKAPK2, MAPRE2, MARK3, MBL2, MESD, METAP1, MMP9, NCAM1, NLGN1, NPNT, NRXN3, NT5M, OVCA2, PDCD6IP, PDK1, PECR, PGLS, PNP, POMGNT2, PPIE, PRKCB, PRKCSH, PSG5, PSMD9, RAD23B, RGMA, SERPINA10, SERPINA12, SERPINC1, SMAD1, SPINK6, TES, TGFBI, TIGIT, TIMD4, TPSAB1, UROS, VIM, VTA1, VWA2, VWC2

Column: 5566180.f1.pdf-4-HSP90B1
Genes (77): AHSG, APMAP, APOB, CA13, CCL21, CCL8, CCN3, CD200R1, CEL, CPB1, CREB3L4, DAPP1, EGFR, ENPEP, ENPP5, FAM151A, FCGR3B, FGL1, FJX1, FN1, FSTL5, FUT8, GAA, GAS1, GLRX2, GLUL, GM2A, GMPR, GP6, GSS, GSTM1, GUCA2B, HAPLN1, HEXIM2, HMBS, HTATIP2, IFNLR1, IL15RA, IL27RA, IL2RB, KLB, KLK13, KNG1, KREMEN1, LGALS3BP, MTRF1L, MX1, NFASC, NOG, PDCD5, PDCD6, PFKM, PLOD2, POGLUT3, PROS1, PSAPL1, PSME2, QPCTL, RNASE3, SEMA3G, SEMA4A, SERPINA11, SERPINB5, SGK3, SIGLEC1, SPINK7, SPINT1, TBCB, TFF3, THBS3, TIMP4, TMEM9, TXNDC15, TYRO3, UPP1, USP8, VEGFA

Column: 5566180.f1.pdf-5-PDXK_1
Genes (77): AASDHPPT, ADH4, ADI1, ANXA11, ANXA5, ARHGAP25, BDH2, BOLA1, BPIFB1, BPNT2, BRSK2, CCL16, CD14, CDCP1, CFHR2, CHGB, CHIT1, CHST12, CNTFR, COL6A2, CPB2, CRNN, CSF2RB, DBI, DBNL, DTD2, DTX3L, DYNLL2, ECI2, ENTPD5, FGF23, HGFAC, HMGCS2, IFNAR1, IHH, JUND, KCNAB2, KPNA6, KRT1, KRT20, LGALS4, LIFR, LIMA1, LRP11, LY9, MDGA1, MINPP1, MST1, NCAM2, NMRAL1, PATE4, PDGFD, PDGFRB, PGLYRP3, PLG, PLXND1, POGLUT1, PRDX6, PREP, PSMB1, PTGFRN, RAP1GDS1, SCIN, SERPINF2, SFTPB, SIGLEC7, SLAMF7, SMAP1, SNCA, SORCS1, SPINK2, ST3GAL6, STAMBP, STAT6, TSG101, WBP2, XRCC4

Column: 5566180.f1.pdf-6-SEPSECS
Genes (77): ABLIM3, ACAN, ADGRE2, ADH1A, ALKBH3, ANG, ASAH2, ASIP, B3GNT8, BPI, CAMP, CAPG, CCL28, CD109, CELA2A, CHRDL2, CLEC11A, CLEC4G, COL11A2, COL18A1, COLEC10, CPN2, DKK3, DLL1, DMKN, ENPP7, ESS2, F13B, GATM, GKN2, GPX7, GRHPR, GRN, HIBCH, ICAM5, JAG1, KDR, LAP3, LEPR, LHB, LILRB1, LTBP4, LY75, MANSC1, MASP1, MET, MFAP2, MTHFD2, NNMT, NT5DC3, OGN, PARP1, PCBD2, PEAR1, PIGR, PIK3CG, PIP, PKM, PLXNA4, PMM1, PPID, RIGI, SEMA5A, SEMA6B, SPARC, SPOCK2, STARD5, TALDO1, TAX1BP3, TFPI2, THSD1, TNR, TREM2, TSTD1, VOPP1, WARS1, ZYX

Column: 5566180.f1.pdf-7-LMAN2
Genes (76): ACVRL1, ALPG, ANGPTL3, ANXA2, APOA4, APOM, APRT, ARFIP1, ART4, BPNT1, C1RL, C5, C9, CBR3, CLINT1, CNTN2, CST6, CXCL1, CXCL10, DNAJB12, DTYMK, EIF1AD, EIF2B1, EMILIN3, EPB41, ERO1B, EVA1C, FAM3B, FCMR, FGR, GFRA1, GLIPR1, GLIPR2, GP1BA, GRAP, HEXB, HJV, HSF1, IGFBP5, IGFLR1, KIT, LGALS3, LOXL3, MAGI2, MANEA, MMAB, MMP8, NAP1L4, NELL1, NID2, NUDT12, NUDT2, NUDT9, OAF, PAICS, PARP1, PAWR, PILRA, POLM, PTGDS, RAB6B, RARRES2, RELT, SAA1, SEMA7A, SMPDL3A, TMEM132A, TMEM132C, TMEM190, TNFRSF17, TNFSF14, TSSC4, TXNDC12, UAP1, UROD, WWOX

Column: 5566180.f1.pdf-8-EVL_1
Genes (77): ADAMTSL2, AFM, AKR7A3, ALB, ANGPTL1, APP, ARG1, BTN3A3, CACNA2D3, CCL22, CD33, CD68, CFHR4, CLPS, COCH, COL6A3, CPXM1, CRHBP, CROT, CST2, DLL4, ECM1, EDAR, EFNB2, ENG, ENGASE, ENTPD6, FSTL3, GGH, GLTPD2, GNRH2, GPC6, GREM2, GSTT2B, GUK1, HP, HSPA13, IGDCC4, IGFBP6, INSR, IRF2, KIAA1549L, KIR2DL3, LARGE1, LIPN, LRP11, LUM, MAP2K3, NOTCH1, PARK7, PEBP1, PLAAT2, PLD3, PLEKHA7, PLXNC1, POSTN, PPP1R14A, PRSS8, PRXL2A, PTHLH, RAB1A, REG1B, ROBO2, S100A7, SCO2, SERPINA1, SERPINA5, SERPINB1, SHANK3, SIRPA, SRI, TCN2, TEPSIN, TNFRSF1B, ULK3, WFIKKN2, YWHAB

Column: 5566180.f1.pdf-9-EPHB2
Genes (39): ARF4, BTNL9, CD209, CD55, CD7, CLIC5, DPP7, FER, FETUB, FGL2, GPC5, HHIP, IBSP, IL22, ITPKA, LSAMP, MFGE8, MMP10, MRC2, MSMB, MYZAP, NCF1, NPL, NPTX2, OLFM2, OPCML, PDE5A, PLEK, PPIC, PPIL1, PTGES2, PXDN, RGMB, RRM1, RSPO3, SCG3, SECTM1, SPINT2, XPNPEP1

Column: 5566180.f1.pdf-9-EPHB2_1
Genes (77): ACADSB, ADAM23, ADAMTS13, ANGPTL1, ANGPTL4, APOL1, ARF4, BTNL9, CD209, CD55, CD7, CDH5, CLEC12A, CLEC3B, CLIC5, CTSD, CYRIB, DCTPP1, DNAJB6, DPP7, FER, FETUB, FGL2, GCLM, GLRX, GPC5, GPD1, GSR, HHIP, HS3ST3B1, IBSP, IL22, ITPKA, KLK11, LILRB3, LPO, LRRTM2, LRRTM4, LSAMP, MFGE8, MMP10, MPPED2, MPST, MRC2, MSMB, MYBPC1, MYZAP, NCF1, NPL, NPTX2, NRCAM, NT5C3A, NT5E, NTRK2, OLFM2, OPCML, PDE5A, PDGFA, PLEK, PPIC, PPIL1, PRSS2, PTGES2, PXDN, PZP, RGMB, RNASE4, RRM1, RSPO3, SCG3, SECTM1, SELENOW, SLITRK6, SPINT2, SULT1A3, SVEP1, XPNPEP1

Column: 5566180.f1.pdf-10-IL-1_R_AcP
Genes (39): ACP5, ALCAM, ARL3, ARL4D, BIN1, CCS, DAPK2, DOC2B, DSC2, ECH1, ENDOU, ERAP1, ERBB3, ESAM, FKBP7, GALP, HTRA1, KYAT3, LCN1, LRPAP1, MANF, MAPK3, MAPK9, MICB, MYG1, PCSK1, PDCD1LG2, PLCG2, PLTP, PRG3, PTPRS, RAB31, RCN1, REG3G, SFRP1, SPINK5, THBS4, TPST1, VASN

Column: 5566180.f1.pdf-10-IL1RAP
Genes (77): ACP5, ACP6, ADGRF5, AK1, ALCAM, AMY2B, ARL3, ARL4D, BIN1, C4BPA, CCS, CD200, CHGA, CHMP2B, CPM, CST5, CTSF, DAPK2, DEFB104A, DOC2B, DSC2, ECH1, ECHS1, EFNA5, EGF, ENDOU, ERAP1, ERBB3, ESAM, FABP4, FGFBP3, FKBP7, FLRT3, GALNT13, GALP, GC, GDI2, GFRA2, GXYLT1, HOMER2, HTRA1, IFNL3, KRT5, KYAT3, LAP3, LCN1, LDHB, LRPAP1, LRRC15, MANF, MAPK3, MAPK8, MAPK9, MICB, MYG1, NANS, NID1, PCOLCE, PCSK1, PDCD1LG2, PLAT, PLCG2, PLEKHA1, PLTP, PRG3, PTPRS, RAB31, RCN1, REG3G, RTN4R, SCUBE3, SFRP1, SPINK5, TAC1, THBS4, TPST1, VASN

Column: 5566180.f1.pdf-11-DCLK1
Genes (77): ABHD10, ACAT2, ADIPOQ, AKR1C4, AKR1D1, ALDOC, BTD, C3, CALB2, CD5L, CHST11, CKMT1A, CRAT, CREG1, CRLF1, CSRP1, CST4, CXCL11, CXCL12, CXCL5, DCTD, DCXR, DNAJC17, F5, FAM20B, FAS, FCGR2B, FCGR3A, FMOD, FN1, FOLH1, GGPS1, GNPTG, GSN, HABP4, HDHD3, IGFBP4, IL1R2, IVD, LEAP2, LGR5, LILRA2, LRIG1, MXRA7, NADK, NAPG, NTF3, OSMR, PEX14, PGLYRP2, PI3, PKP2, PLA2G2A, PLA2G7, PLAU, PMM2, PRSS3, PSMB4, PYY, RAB22A, RIPK2, RNASE1, RPIA, SCT, SELL, SERPINB13, SHH, SIGLEC14, SIGLEC9, SPART, TCN1, TGM2, TLR2, TNFRSF1A, TWSG1, UXS1, WFIKKN1

Column: 5566180.f1.pdf-12-LYPD3
Genes (41): ACADM, ADH5, AGTPBP1, BID, C1QC, CBLN1, CCDC80, CHL1, CILP2, CMBL, CNTN1, EBI3, ETFA, FAM3B, FLRT2, FOLR3, FSTL4, GBP2, GNMT, HAVCR2, HBZ, HGD, HMOX1, INHBC, ITIH5, LDLRAP1, MRS2, NETO1, NRP1, NUCB1, PDGFD, PHPT1, PSG9, QDPR, RBM17, S100A6, SERPINB4, SHBG, THBS2, TLL1, TNFSF15

Column: 5566180.f1.pdf-12-LYPD3_1
Genes (77): ACADM, ADH5, AKR1B1, ALDH1A1, AMY2A, APOA1, B4GALT2, BID, C1QC, C3, CASP3, CBLN1, CCDC80, CHL1, CILP2, CLN5, CMBL, CNRIP1, CNTN1, CPOX, DNER, EBI3, EPHB4, ETFA, FAM3B, FBLN5, FGF2, FLRT2, FOLR3, FSTL4, GBP2, GNMT, HAVCR2, HBZ, HGD, HMOX1, HP, INHBB, INHBC, IRF3, ITIH5, KLK14, KPNA2, LCT, LDLRAP1, LRRC4B, NCR1, NETO1, NQO1, NRP1, NT5C2, NUCB1, OLA1, PCBD1, PDGFD, PHPT1, PROK2, PSAT1, PSG9, QDPR, RBM17, RCAN1, RNASE2, S100A6, SERPINB4, SHBG, STAMBPL1, STIM1, SVEP1, THBS2, TLL1, TMEM106B, TNFSF15, TREML1, TXNL4B, VEGFC, VTN

Column: 5566180.f1.pdf-13-CCN5
Genes (76): A4GNT, ACAA1, ACOT13, ADH6, AGRN, ALDOB, ANXA4, ASL, B3GAT3, BTNL8, C7, CALCB, CCL11, CD48, CD8A, CEACAM8, CNTN5, COL9A1, COLEC12, CX3CL1, CYB5A, CYB5R2, DLK1, DNAJB11, EFEMP1, EHBP1, ELANE, FAHD1, FCRL4, GHR, GNPDA1, GPCPD1, GPNMB, GPT, GZMK, HSPG2, IGFBP1, IL2RA, LCP1, LRIG3, LRP8, MDGA2, MIA, MTHFD1, MTHFSD, NCAN, NHEJ1, NLGN2, NRXN3, OBP2B, PGP, PLOD3, PRSS22, PSG4, PTPN9, RNASET2, ROR2, S100A12, SAT2, SCARA5, SCARF2, SDSL, SERPINF1, SHMT1, SPP1, SRA1, STX8, SULT2A1, SUMO3, TBCE, TEC, THBS1, TMEM132D, TPM4, WFDC1, ZG16B

Column: 5566180.f1.pdf-14-HSPB1
Genes (77): ACE, ACP1, AGFG1, ALOX15B, AMY1A, APCS, APOBEC3G, ATXN3, CA8, CCL14, CCL17, CCN4, CD58, CD59, CDKN1B, CDKN2D, CFD, CST3, CTRB2, DEF6, DNPH1, DSCAM, DTD1, ECI1, FAIM, FAS, FBP2, FCN2, FGFBP1, FKBP2, FLT4, GIP, GLO1, GPC1, GPN1, HS6ST3, IDH1, IL17B, IL7R, INPP5B, LACRT, LCN2, LILRB5, LRP10, MAN1A2, MAN1C1, MANBA, MATN3, MCEE, MCL1, MFAP4, MMP12, MZB1, NEO1, NMRK1, NPW, NTM, OMG, PCYOX1, PLCG1, POFUT3, PTN, RBP7, RNASE6, SDF2L1, SEMA6A, SERPINA4, SIGLEC5, SMPD1, SPATA20, SPHK1, SWAP70, TCEA2, TFPI, TNFAIP3, VAV1, VPS26A

Column: 5566180.f1.pdf-15-ESD
Genes (77): ADAM9, AKR1C3, ALDH3A1, ANXA1, APOA5, BOC, BPGM, BPHL, C5, CEMIP2, CFHR1, CHI3L1, CNTNAP2, COL3A1, CRH, CRISPLD2, CRTAC1, CTRB1, CTSH, CXCL16, DECR1, DPEP2, ELMO1, F7, FHIT, FIS1, FOXO3, FRZB, FSTL1, GBP1, GREM1, GSTZ1, GZMM, HAGH, HAVCR1, HBEGF, ICAM5, IGF2R, IGLL1, IL11RA, ITIH3, KIR2DL4, KNG1, LECT2, LGMN, LGR4, LILRA5, LINGO1, MAPK12, MATN4, MDH1, MGAT2, MGAT4B, MMP7, NOTCH3, NPPB, OLFM1, P4HB, PDHX, PLXNB2, PRDX1, PTGR3, RALB, RFK, RPS6KA1, SEMA4D, SLITRK5, SMOC2, SPINT3, ST6GALNAC6, THG1L, TNFAIP8, UBE2C, UGDH, UGT1A1, VIT, XXYLT1

Column: 5566180.f1.pdf-16-CFHR5
Genes (76): ACY1, ACYP2, ADAM22, ADAMTSL1, ADSS1, AIF1, APOC1, ARSA, ASF1A, BCAM, BDNF, BLVRB, CBLN4, CCL23, CCL5, CCNH, CHST15, CHST4, COLGALT1, CR2, CRYBB1, CRYGD, CST1, CXCL6, DECR2, DKKL1, EGLN1, F10, FAH, FBLN1, FH, FTL, FUT3, GCA, GFRAL, GOLM1, GSTA1, HPGDS, IGFBP7, IL5RA, IL6R, ISOC1, KYNU, LILRA4, LRP12, LRP4, LRRC32, MFAP2, MLN, NAGLU, NBL1, NUDT5, PAK4, PCSK2, PCSK7, PDGFRA, PDLIM1, PGM2, PMEL, POMC, PYGL, RARRES1, RGS18, RPN1, RTN4IP1, RTP4, SDF2, SELENOM, SEMA3C, SEZ6L, TNFAIP6, TPSB2, TRDMT1, TXNDC5, UNC5B, WIF1

Column: 5566180.f1.pdf-17-PMVK
Genes (41): AMD1, ASGR1, ASPN, BTC, CBR1, CCL23, CCL7, CD177, CNDP1, CTSE, DEFB4A, DKK1, EDIL3, GDF15, HDHD2, HGF, HRG, IDI1, ISG15, LRRC4C, LZIC, MSMP, NDRG3, NEGR1, NT5C, NTM, PCDH9, PGLYRP1, PIANP, PSG3, PTK7, RAB21, ROR1, S100A2, SFTPD, SPARCL1, SPON2, TGM3, TNFRSF11B, TNFSF12, TPST2

Column: 5566180.f1.pdf-17-PMVK_1
Genes (76): AMBP, AOC1, ASGR1, ASPN, BTC, CBR1, CCL23, CCL7, CD177, CLSTN1, CNDP1, CPNE1, CRISP2, CRYZ, CTSB, CTSE, DEFB4A, DKK1, DNAJB9, EDIL3, ENO3, FAM177A1, FAM20A, FAP, GDF15, GFUS, HDHD2, HGF, HRG, IDI1, IGF1R, ISG15, ITIH2, KL, KLKB1, LGALS2, LGALS9, LGALSL, LRRC4C, LTF, LZIC, METTL24, MGAT4C, MSMP, NDRG3, NEGR1, NRP2, NT5C, NTM, PAM, PCDH9, PCOLCE2, PDGFRL, PGLYRP1, PIANP, PNLIP, PRTN3, PSG3, PTK7, RAB21, ROR1, S100A2, SCGB3A1, SFTPD, SH3BGRL3, SPARCL1, SPON2, ST13, ST3GAL1, TAGLN2, TGM3, TIRAP, TNFRSF11B, TNFSF12, TPST2, UBLCP1

Column: 5566180.f1.pdf-18-NAGK_1
Genes (77): A1BG, ACBD6, ADGRE5, ADPRS, AP1G2, AP2A2, ASRGL1, B3GLCT, B3GNT2, B4GALT6, BCHE, CAMK2D, CASS4, CAT, CCL15, CCL25, CD274, CD300A, CLEC1B, CLSTN2, CP, CRABP2, CRP, CRTAM, CTSS, CTSZ, DDOST, DLK1, DPT, ERLEC1, FABP1, FCN3, FCRL1, FCRL6, GNLY, GRAMD1C, HEBP1, HNRNPAB, HPSE, HYAL1, IGFBP2, IL18R1, LILRA6, MANSC4, MAX, MGP, MMP19, MVD, MXRA8, MYOM2, NEK7, NT5C3B, NUDT1, PCDH10, PDIA5, PNLIPRP2, PPCS, PPP2R5A, PPT1, PTEN, QSOX2, RBP4, SCARF1, SERPINA3, SERPINA9, SLIT2, SOD3, SPON1, STC1, STX7, SUB1, TEK, TESC, TINAGL1, TP53I3, USP15, VEGFA

Column: 5566180.f1.pdf-19-QPCT
Genes (77): ACADVL, ART3, ATP1B2, BOLA3, BST1, C1QTNF3, C1S, CD14, CD300C, CDNF, CES1, CFB, CHI3L2, CKMT2, COL15A1, COL1A1, COL6A3, COMP, CPA4, CRADD, CRELD1, CTSO, CTSV, DEFA5, DHX58, EPHA10, EPHA2, FCN2, FGFR1, FOLR2, GAS6, GZMB, HAPLN4, IGFBP3, IL1R1, INSL5, IRAK4, ITIH1, ITIH4, MAN2B2, MTHFS, NAAA, NAGPA, NOTUM, NPTX1, NPTXR, PDE4A, PENK, PNLIPRP1, POFUT1, POLI, PRKCA, PRPSAP1, PRSS27, PTPRJ, REG1A, RHOC, RMDN1, RPE, RSPO1, SELP, SELPLG, SH3GLB2, SIRPB1, SIRPG, SLITRK1, SMOC1, SNUPN, SORD, TAPBP, TAPBPL, TIMP2, TNFRSF19, TNXB, UNC5D, VWA1, VWF

Column: 5566180.f1.pdf-20-SNAP29
Genes (77): ACAT1, ADA2, ADH7, AGT, ALAD, ALDH6A1, ANGPT1, ANTXR2, APLP2, ARHGAP45, ARPC1B, ARSB, CA3, CADM1, CBLIF, CD72, CHKB, CNPY3, CNTN4, CPQ, CR1, CST7, DDT, DUT, EGFLAM, ENPP6, ENTPD1, EPHA4, FCER2, FKBP4, GSTO1, GZMA, HLA-DQA2, HTN3, IDO1, IFIT3, IL12RB1, IL1RN, IL20RA, IL22RA2, IL36R, LMAN2L, MFNG, MICA, MMP2, MSR1, NTN1, OLFML3, PCSK9, PF4V1, PPA1, PPP1R1A, PROC, REG3A, RETN, ROBO1, SAA4, SAR1A, SEMA3E, SEPTIN11, SERPINH1, SH3BP2, SLPI, SPINK4, SPOCK3, SRGN, SRL, TAFA5, TCL1A, TFF2, TLE5, TLR1, TMEM132B, TNFRSF21, UBE2F, UNC5C, UST

Column: 5566180.f1.pdf-21-INHBC_1
Genes (76): ABO, ADAMTS5, ADH1C, AGER, AMIGO2, ANGPT2, APOL3, ARB2A, BMP1, BMPER, C1QTNF5, CALCOCO2, CAPN2, CCDC134, CD160, CDON, CETN3, CHAD, CMPK1, CTSD, CXCL12, DNAJB4, DNAJC30, EPHA5, ERAP2, FCGR2A, FCRL3, FCRLB, FUT5, GSN, HK2, HS6ST1, ICAM1, IL12B, IL16, INHBA, IRAG1, KIRREL2, KLC1, LIMA1, MCF2L, MINPP1, MPO, NQO2, NRXN3, NSF, NT5M, NTNG1, PCNP, PDE5A, PDLIM4, PGD, PKDCC, PKLR, PLAUR, PNKP, PRSS57, PTGR1, PTPN7, QPCTL, RECQL, RET, SARS2, SERPINB8, SERPINE2, SH3BGRL2, SLITRK3, SNPH, SNX1, SPINK1, SPOCK2, STAT3, TIGIT, TNC, TREML2, TRIM3

Column: 5566180.f1.pdf-22-MFNG_1
Genes (77): ACAT1, ACOT13, AKR7A2, ANXA11, APOC3, APOH, ATRN, BCL10, BRSK2, C1orf56, CACYBP, CD86, CFL2, CHRD, CINP, CLEC11A, CLMP, COMT, DTYMK, EHBP1, ENO2, F2, FOLH1, FUT5, GATM, GLB1, GRN, GSR, HDGFL3, HEXIM2, HSPB1, HTATIP2, IBSP, IFI16, IFNGR1, IGFALS, IRF2, ITLN1, LBP, LILRB2, LYVE1, MAP2K1, MFAP4, NCR1, NCR3, NMRAL1, NPNT, NQO1, NUDCD3, PCBD2, PCOLCE, PCSK7, PGM1, PIANP, PLXNA4, POR, PPIH, PRDX1, PROK2, PROS1, PTPRU, RALB, REXO2, RNPEP, RSPO4, S100A7, SAA2, SBDS, SEMA4C, SERPINA11, SERPING1, SFRP4, SIGLEC12, SPINT2, TNFSF8, TRIO, TYRO3

Column: 5566180.f1.pdf-23-DPP7
Genes (77): ADAM22, ALDH3B1, ALPG, ANGPTL4, ATF6B, C1orf198, CCL18, CDCP1, CFHR2, CFI, CHIT1, CNN1, COL2A1, COL9A1, CPN2, CRADD, CST6, CXCL11, DARS2, DLK2, DNAJB14, DNPH1, DPY30, DYNLL2, ECM1, EDAR, ENPEP, FGL2, FKBP1B, FTCD, GABARAPL2, GFER, GRHPR, HAGH, IL11RA, IL15RA, INPP5B, ITPA, KCNAB2, KIAA1549L, KLK10, KRT20, LEFTY2, LGR4, LINGO1, LYPLAL1, MAPRE1, MRC1, MX1, MXRA7, NOTCH1, NUDT1, PEAR1, POGLUT3, POSTN, PPIE, PPT1, PRSS8, PTPRJ, QPCT, RAB1A, RBP1, RNASE1, SCGN, SERPINA10, SIGLEC14, SLAMF7, SPINT3, ST6GALNAC6, ST8SIA6, TGM4, THBS4, TIMD4, TPP1, UAP1, UNC5B, ZG16B

Column: 5566180.f1.pdf-24-CSGALNACT2
Genes (77): A4GALT, ADH1B, ALDOB, ASL, ASRGL1, C1RL, CA11, CAMP, CBL, CCL21, CCL23, CCL28, CD46, CDH17, CHST11, CLIC5, CNTN1, CRHBP, CRIPTO, CROT, DBNL, DCTD, DECR2, DSG2, EPHA1, EPHB6, EVL, FBP2, FGF23, FH, FOXO3, GMDS, GMPR, GNMT, GSS, GSTA1, HDHD3, HIBCH, HINT1, HS3ST3B1, HS6ST3, IL33R, IL6ST, ITGA2, KLK8, MASP1, MST1, MXRA8, MYOC, NME2, NME4, NMT2, NT5DC3, PDGFD, PDGFRL, PDLIM1, PI3, PLXND1, POMGNT2, PPID, PRCP, PRPSAP1, PXDN, RAD23B, RSPO3, S100A2, SCARF1, SERPINB13, SIGLEC6, SNX8, SULT1A3, TAX1BP3, TES, TIMP3, TXNDC12, UBASH3B, VOPP1

Column: 5566180.f1.pdf-25-STAMBP
Genes (77): ACP5, ADAM23, ADM2, AIF1L, ARL3, AZGP1, BCAN, BDH2, BTNL8, C1QL1, C1S, C8G, CDHR5, CDKN1B, CFHR5, CHST12, CKMT2, CLEC4G, COL28A1, COL6A1, CPOX, CSF1R, CTSB, CYRIB, DEFB1, DHX58, DNAJB12, DPEP1, DUT, ERBB3, F11, FCN1, FCRL1, FJX1, FRZB, GM2A, GNPNAT1, GSTP1, HADH, HHIP, HP, IDI2, IFNAR1, IGFBP4, IL10RB, IL36R, IRAK4, LGALS3BP, LILRB3, LOXL3, MAP2K3, MAPRE2, NDE1, NDRG3, NETO1, NID1, NUDT9, PGLS, PIGR, PTN, RAB21, RCN1, RIDA, RPS6KA1, SARS2, SERPIND1, SLITRK6, SMAP1, SMOC2, SPINK2, SVEP1, TEK, TFPI2, THG1L, TMEM9, TNFSF15, UBE2C

Column: 5566180.f1.pdf-26-SLITRK5
Genes (77): ADIPOQ, AGRP, ALB, ALDOC, AMY2A, ANG, AOC1, ARSK, ASIP, BLVRB, BMP7, BPI, BPIFA2, CADM1, CCNH, CD109, CD72, CELA2A, CES1, CFH, COLGALT1, CRABP2, CRNN, CRYGD, CXCL12, DEFB4A, DMKN, DNAJA4, EVA1C, FABP2, FAH, FHIT, GALNT16, GLRX3, GMPR2, GP5, GPX7, IGFBP6, IL27RA, IL5RA, INHBA, ISLR2, JUND, LGALS9, LILRB5, LYZ, MAN1C1, MMP1, MMP16, MSMP, MUSK, NDST1, PCOLCE2, PENK, PEX14, PGP, PPP1R14A, PTHLH, REG1A, RMDN1, RPN1, SAR1A, SAT2, SIGLEC1, SIGLEC5, SIGLEC7, SPHK1, SPINT1, STAT6, SYK, TF, TFRC, TGFBR3, TINAGL1, TMEFF1, VWA2, YWHAB

Column: 5566180.f1.pdf-27-CHAD_1
Genes (77): ACADM, ACADVL, AGRN, AIF1, ANXA2, BTNL9, C1QTNF3, CALB2, CAPN2, CCL8, CCM2, CD36, CD58, CEMIP2, CLPS, CNPY3, COL10A1, COL11A2, COLEC10, COLEC11, CTSV, DEFA5, DLK1, DNAJC30, EIF2B1, FASN, FGFBP1, FKBP7, FMOD, GC, GLCE, GLIPR1, GPC5, GPNMB, HBEGF, HDHD2, HSPA13, IHH, IL17RA, ITIH3, ITIH5, KIR2DL3, KLK13, LACRT, LILRA6, MAN1A2, MANSC1, MARK3, MPST, NPPB, NPTX1, NRP1, NRP2, NUDT12, NUDT5, PDCD1LG2, PDCD6, PSG3, QSOX2, RBP7, REG1B, S100A16, SDF2, SELENOM, SH3BP2, SHH, SLAMF6, SPATA20, SPP1, SUMO3, SWAP70, TAPBP, THYN1, TNFSF13B, TNR, TREM1, WIF1

Column: 5566180.f1.pdf-28-SCO2_1
Genes (77): ACP1, ADSS1, AFM, AGFG1, AK1, AKR1A1, ALCAM, APOF, ARPC1B, ARSB, BPIFB1, C4BPA, C6, CD209, CHGB, CHST9, COL3A1, CRAT, CRLF1, CST1, CTRB1, DAPK2, DNER, DSC2, FAM171B, FAS, FBP1, FCMR, FCN3, GAS6, HEXIM1, HGF, HOMER2, HPSE, IFNLR1, IL17RD, KLK14, LILRA2, LRIG1, LRP11, LRRC4C, LTBP4, MAX, MET, MFGE8, MMAB, MSMB, NEK7, OAF, PAK4, PDCD6IP, PECR, PIP4K2A, PLOD3, PMM2, PNLIPRP1, PRXL2A, PSAT1, RET, RETN, RPE, S100A6, SAA4, SCUBE1, SEMA4A, SEPSECS, SERPINB5, SERPINC1, SORCS1, STARD5, STC1, TG, THBS3, TIMP4, TMEM132D, VEGFA, VNN2

Column: 5566180.f1.pdf-29-NRXN3
Genes (77): ACBD7, ACP6, ACVRL1, ADH1A, APOL3, BCAT2, BTN3A3, CD248, CDH5, CEL, CNTNAP2, COL6A3, CRTAM, CSRP1, CST3, DCLK1, DDT, DLL1, DSCAM, DTD1, F5, FAM20A, FAS, FCGR3A, FER, FETUB, FGG, FKBP4, GGPS1, GREM2, GSTM3, GSTM4, HAPLN4, HEXB, HNRNPAB, IGSF3, INHBB, KPNA6, KRT1, LANCL1, LECT2, LGALS3, MMP8, MTHFS, MTRF1L, MZB1, NAP1L4, NCF1, NIT2, NNMT, OSMR, OXT, PCBD1, PDK1, PKDCC, PKP2, PLA2R1, PROC, PRSS22, PTPN7, RAB22A, REG4, SCARF2, SECTM1, SELP, SERPINA3, SERPINA9, SEZ6L, SIRPG, SLITRK1, SRGN, SYK, TNFRSF19, TNFRSF1B, TTL, XRCC4, ZFAND1

Column: 5566180.f1.pdf-30-LMAN2
Genes (76): ABLIM3, ADGRF5, ADH5, AHSG, ALAD, APP, ART3, ASAH2, BIN1, BPHL, BPNT1, CA10, CALCB, CBLIF, CCL7, CD160, CD8A, CFHR1, CLSTN1, CPM, CPNE1, CSF2RB, CXCL10, DCTPP1, DEF6, DTX3L, ESAM, FAHD1, FCRL6, GLTPD2, GPD1, H6PD, HMGCS2, ICOSLG, IDUA, IGSF8, IL2RA, ITIH1, LGALS4, LRRTM4, MYBPC1, NAGLU, NCAM2, NOTCH3, NPL, NT5C3A, OLR1, OPCML, PARK7, PARP1, PDCD5, PGLYRP1, PLAAT2, PNLIPRP2, POLM, PSG4, PTPRS, RARRES2, RECQL, RGMA, SAA1, SDF2L1, SELE, SELENOW, SEMA3C, SEMA7A, SERPINA5, SIAE, SOD3, TCL1A, TCN1, TLE5, TNFRSF21, TRDMT1, TRIL, UGT1A6

Column: 5566180.f1.pdf-31-CCN4
Genes (75): ADAMTS5, ADGRE5, AKR1B1, AKR7A3, AMIGO2, APOA4, APOC1, APOL1, APRT, ARHGAP25, ATOX1, B3GNT2, C1QTNF9, C2, CA6, CCL11, CCL22, CD5L, CPZ, CRISPLD2, CXCL1, DKKL1, EGFLAM, EPB41, ERAP2, FAM171A1, GALP, GP1BA, GSTT2B, HTRA1, IL12B, IL1R2, IL22RA2, IL2RB, KIR2DL4, KIT, KYNU, LCP1, LPO, LUM, LZIC, MAN2B2, MATN4, MDGA2, MDH1, NAXE, NT5E, NTRK2, OLFM2, P4HB, PCDH10, PGD, PILRA, PNKP, PNP, POMC, PPCS, PPP2R5A, PRSS2, PSG9, PTEN, RIPK2, SCG3, SEMA5A, SERPINF1, SNUPN, TCN2, TMEM190, TNXB, TPSAB1, TREML2, TSTD1, TXNL4B, UGDH, UXS1

Column: 5566180.f1.pdf-32-FKBP2_1
Genes (77): ACAT2, ACE, ALKBH3, ANGPTL3, ANXA5, APOA1, C3, CASS4, CBLN4, CD300C, CD48, CD55, CNRIP1, CTRB2, DECR1, DPT, ECHS1, ECI1, ELANE, ENG, F7, FABP1, FIS1, GNLY, GSN, GSTO1, HBZ, HGFAC, HSP90B1, IGFLR1, IL1RN, IL7R, ITPKA, IVD, KRT5, LAYN, LEPR, LIPN, LY9, MAPK13, MGAT4C, MPPED2, MYG1, NMB, NTM, NTN4, NTRK3, OGN, PAICS, PARVA, PDE4A, PEBP1, PF4V1, PLG, POFUT1, PRKCSH, PRTN3, PSAPL1, PTGFRN, PTPN9, RAB31, ROR1, SEMA6B, SERPINA1, SERPINA12, SFTPB, SGK3, SH3BGRL2, SHANK3, SPOCK3, TESC, TGM2, TP53I3, TPST1, TWSG1, ULK3, VWC2

Column: 5566180.f1.pdf-33-RNASE6
Genes (77): ADA2, ADAMTSL1, ALDH1A1, AMY2B, ANGPTL1, BCAM, BCHE, CA3, CD200R1, CETN3, CLEC1B, CMBL, CNTN4, CPA4, CR1, CTSF, CXCL5, DCXR, DPEP2, EMILIN3, ERAP1, ESS2, FLT1, FLT4, GLRX2, GNRH2, GPN1, GRAP2, GZMB, HAPLN1, HS6ST1, HTN3, ICAM5, IFIT3, IL18R1, KLKB1, LHB, LIFR, LILRA4, LRP12, LRP4, MAPK8, MMP9, MVD, NLGN1, NOG, NPTX2, NPW, OVCA2, PAM, PDIA5, PGLYRP2, PLAT, PLAUR, PRSS3, PSMD9, PTK7, RAP1GDS1, REG3G, SCIN, SMAD1, SMPDL3A, TALDO1, TBCB, TCEA2, TFF1, TIMP2, TLL1, TMEM132B, TNFSF14, TRIM3, UBE2N, UBXN2B, USP8, VIM, XPNPEP1, ZYX

Column: 5566180.f1.pdf-34-SPART
Genes (76): ABHD10, ACAA1, ADAMTS13, ADH7, AGT, AKR1C4, AKR1D1, ALDH3A1, ALDH6A1, ALOX15B, APCS, B3GLCT, BMPER, BPNT2, CA12, CA13, CCDC50, CCL17, CCS, CD200, CFD, CLN5, CPB1, CREB3L4, CRELD1, CXCL6, DLK1, DLL4, DOC2B, EDIL3, ENTPD5, ETFA, FAM3B, FCGR2B, FCGR3B, FGFBP3, FLRT2, FLRT3, GAS1, GLRX, GNPDA1, HJV, ISOC1, LCT, LDHB, LEAP2, LGMN, MIA, MTHFSD, MUC16, NAGPA, NBL1, NEGR1, NTF3, NUCB1, PDGFRB, PDXK, PILRA, PMEL, PRG3, PRKCA, PRKCB, PZP, REN, RTP4, SDSL, SH3GLB2, SMOC1, SORD, SPINK7, SRL, TGFBI, TLR3, TNFAIP6, UNC5D, WFIKKN2

Column: 5566180.f1.pdf-35-DNAJB9
Genes (77): ACBD6, ADH1C, ADH4, AMY1A, ANGPT2, ANGPTL1, ANXA2, AP2A2, APOBEC3G, ARSA, ASGR1, B3GNT8, BST1, CA1, CASP3, CD14, CNTN5, COL1A1, CRTAC1, DAPP1, DEFB104A, EIF1AD, EPHB1, ESM1, F10, FAM3D, FGFR3, FGL1, FGR, GCA, GPC1, GUCA2B, GZMA, IGFBP3, KLK7, LAG3, LARGE1, LCN1, LGR5, LRP10, LRRC4B, MAPK3, MATN3, MBL2, MCF2L, MDGA1, MESD, MMP10, MSR1, MTHFD2, MYOM2, NAGK, NAPG, NCAN, NEO1, PATE4, PCSK1, PCYOX1, PELO, PIP, PLA2G2A, POGLUT1, PPA1, RNASE4, RPIA, SEMA3G, SERPINB1, SERPINH1, SPARCL1, STX8, TAGLN2, TMEM132C, TNFRSF11B, UROS, VIT, VPS26A, VSIR

Column: 5566180.f1.pdf-36-GGH_1
Genes (77): ADH6, ANTXR2, APOE, ARB2A, B3GAT3, B4GALT6, BTC, CAPG, CBR3, CCDC80, CCL23, CD300A, CHKB, CHMP2B, CNTN2, CR2, CREG1, CX3CL1, CXCL12, CYB5A, CYTL1, EFNB2, EGF, EGFR, ENGASE, EPHB4, ERLEC1, FAM234B, FCN2, FGF2, GHR, GRAP, GSTM1, HAVCR2, HMOX1, IGDCC4, IL16, INSR, ISG15, JAG1, LILRA5, LRIG3, LRPAP1, LY75, LYPD3, MANF, METAP1, MLN, MTHFD1, NFASC, NTN1, PARP1, PLAU, PLCG2, PLD3, PLEKHA1, POLI, PRSS27, PSMB1, PTGES2, PTGR3, RSPO3, SFTPD, SHMT1, SLIT2, SNAP29, TBCE, THBS2, TIRAP, TLR1, TNFAIP3, TREM2, TREML1, TSG101, TXNDC15, TXNDC5, WWOX

Column: 5566180.f1.pdf-37-Collagen_alpha-3_VI_BPTI_Kunitz_inhibitor
Genes (40): AP1G2, APLP2, ARRB1, BOC, BOLA3, CCL14, CFHR4, CILP2, CLINT1, COMP, EGLN1, ELMO1, GPC6, GPT, HSF1, IDO1, KYAT3, MANEA, MAPK9, MATN2, MFAP2, MGP, MICB, MYZAP, NOTUM, PCSK2, PDGFD, PLCG1, PMVK, PPIL1, QDPR, RAB6B, RELT, RFK, RSPO1, SEPTIN11, SFRP1, TGM3, TNFRSF17, WFDC1

Column: 5566180.f1.pdf-37-COL6A3
Genes (77): AASDHPPT, ANXA1, AP1G2, APLP2, ARRB1, BOC, BOLA3, CCL14, CCL16, CDKN2D, CFB, CFHR4, CILP2, CLINT1, COL18A1, COMP, CPQ, CST4, CTSO, CYB5D2, DNAJC17, EFNA5, EGLN1, ELMO1, FBLN5, GDI2, GFRA2, GLO1, GPC6, GPT, GXYLT1, HP, HSF1, IDO1, IL1RAP, KLB, KNG1, KYAT3, LGALSL, LRRC15, MANEA, MAPK12, MAPK9, MATN2, MFAP2, MGP, MICB, MYZAP, NCAM1, NOTUM, NRCAM, NUDT2, PCSK2, PDGFD, PDHX, PLA2G7, PLCG1, PMVK, PPIL1, QDPR, RAB6B, RBP4, RELT, RFK, RSPO1, SEPTIN11, SERPINA4, SFRP1, SH3BGRL3, SRI, TAPBPL, TGM3, TNFRSF17, UGT1A1, USP15, VEGFA, WFDC1
